Gene lists read by software from the paper's tables and supplementary files (Rummagene). Names were converted to human gene symbols, whatever the organism studied; row order is not kept.

Genes (918): SLC9B2, STK38L, TIMM44, CXCL1, RECQL, TFRC, MTAP, VSIG4, SLC43A1, H1-0, CDC6, LARP4, PDCD11, SARAF, BID, GFI1, ACADSB, TENT5C, NAT10, UCHL5, GSPT1, NOP14, POLA1, SLC1A5, NUFIP1, BIN2, PSMB6, FAM149B1, POLR1E, PPRC1, STXBP1, ETHE1, AARS1, KNOP1, GOT2, SMPDL3B, S1PR3, PPP1R21, MT1X, PFKFB3, HEATR1, NUCLEOLIN, FAM135B, CCNJ, NOP56, DMAC2L, SENP7, TEX264, DTL, CCND2, DDX10, CAD, TRAP1, KCNA3, IARS1, PLTP, UTP15, PSMC3, RSRP1, HGF, MIMS2, DNMBP, STOML2, ADSS2, RETREG3, FIG4, TXNDC5, RNASE6, TFDP1, PREX1, PNP, NAA50, DDX56, TRAF7, NEDD8, MICOS10, CCT7, ATAD3A, SHTN1, CPNE3, POLE3, TAF4B, NOL11, NPR3, MTHFD1, PFDN2, HSPA4, ERCC8, SLC43A3, XPO5, WT1, NOB1, EXOSC5, OGFOD1, NAV3, XPO4, SCO1, MRPL33, CCNE1, EIF5A, TSR1, CASTOR2, PHB1, PLCXD1, ADAMTS1, SLC22A4, CA2, BTG2, RRP1B, CDC123, WDFY4, SECISBP2L, MT1E, CMSS1, RGS2, PRPS1, ERH, WIPI1, KLHL28, PCMTD1, TIPIN, STX7, CCL2, ZFYVE16, XAGE1B, CYCS, RRP12, LY86, HEATR3, SGCB, ATP5MC1, MALT1, YPEL5, UCK2, LDLR, QTRT2, NT5C, LARS1, PIGU, TFB2M, PRICKLE1, EPG5, METTL13, CCNDBP1, CDIN1, MS4A7, WDR47, ALKBH2, PDCD5, PPARGC1B, ALG3, ADD3, PPIF, PEBP1, FAM171A1, NHSL1, RALGAPA2, PRLR, MCMBP, PDIA5, SEC61A2, ODC1, PRKAR2B, GLS, MERTK, FAM86B1, IQGAP2, EPRS1, DDX18, CSGALNACT2, NAF1, EIF3J, ANXA5, NIPAL2, REXO2, UNC93B1, ONECUT2, SPPL2A, GPR84, DOP1B, NDC1, HBP1, DHCR7, ANKRD13D, CHCHD7, RPIA, USP36, ACAT1, PGPEP1, MRPL15, DPYD, SAMSN1, RPF2, ANKRD26, ABCC4, CLUH, EXOSC2, CARNMT1, H3C1, NSUN2, RAB5IF, ANAPC1, TULP3, ETF1, LPXN, ITGA1, TNFRSF10D, HSPH1, PPP1R27, ZFYVE1, STIP1, TMC8, IQGAP3, RCC2, PSMD13, AASDH, CSRNP2, DNAJA1, KDM7A, PUM3, NUS1, SMIM14, TASL, SCARB1, SDAD1, MMAB, PM20D2, XPOT, SLC39A11, TP53INP1, KLF6, CCNG2, CD68, MRTO4, FAM120B, RIC1, AP1G2, HMGCL, FAM3C, OGA, FOXK2, UBE2M, ALDH1L2, LGALS1, SLC35B4, SUV39H2, GTPBP4, BRIX1, CTPS1, SLC7A2, PAICS, TIMM13, DCTPP1, ISG20L2, SERPINB2, DHRS3, DHRS9, JADE2, DRAM1, MRPL12, B4GALT5, E2F8, SNRPB2, NLE1, DSCC1, ARL6IP1, CD109, LYAR, H1-4, GADD45B, CTDSP2, MTMR12, LGALS12, ARID5B, MAP3K8, RNASE3, MRPS7, SFXN4, TYROBP, UCP2, AFF1, CALCOCO1, FOS, NKRF, MYOF, SIGMAR1, WDTC1, PHKA1, CHMP1B, TXLNG, HSPA5, ANKRD13A, GAS2L3, YARS1, TSTD1, DHX35, WDR3, DHODH, RUVBL2, SLIRP, CLEC5A, PTGS2, TMEM170B, ZER1, ELMO1, TES, TCAF1, CYBB, FYB1, MGST1, RB1CC1, HYOU1, FBL, COA7, TCERG1, MYB, PSMD11, RBM28, ZNF37A, ZSWIM6, TIPE1, PRMT3, MTSS1, FAM32A, PRTN3, NUP93, NCS1, TTC27, ATOSA, SRPRB, KRCC1, PAIP2B, SAT1, SLC20A1, SERPINB8, RPN1, FADS2, CPLANE1, BMP2, SLC25A13, SEPTIN11, CCT5, PKD2, SRPK1, PFAS, HOXA10, CYP2R1, SAP30, NOC3L, ITGA4, EVI2A, ZNF438, ABCA5, TNPO2, WDR36, XYLB, PNPT1, PRMT5, TINF2, KLF2, CYB5R4, CTSG, ATP10D, MAGOHB, H4C2, HMGCS1, LST1, FTH1, ANKRD12, DAZAP1, PON2, FTSJ1, TESK2, NLN, WDR43, RHOB, USP53, NARS1, NPHP3, STAT2, ERCC6, HDDC2, MCM6, EI24, DNAJC12, ARMC6, SNRNP40, STRADA, IFITM3, NUP210, PLEKHM1, GLO1, WDR12, HOMER3, IPO11, SPTAN1, MYC, UTP20, FTL, FCGR1A, STC1, FDPS, CD33, METTL8, GART, MLKL, SLC3A2, SRFBP1, TRPM2, STOM, EIF5B, RET, NOLC1, ADGRL1, PNPLA8, MKNK2, ZC3H6, TOMM5, RSL1D1, MOSPD1, GCN1, NOP16, MTREX, RFLNB, TMX2, ALG8, CFAP298, EDEM1, PRAG1, MTMR3, HAL, CDC25A, NT5DC2, NAIP, FAM43A, TSLIG3A, PLA2G4A, ALYREF, PTPN12, PSMD7, WDR26, HMGCR, CCDC6, FUT4, SLC27A2, AMD1, UNG, PA2G4, NCOA3, RNF157, NCR3LG1, SF3B3, DESI1, DENND5A, ENG, STK17B, BCAT1, PNO1, TOE1, ZFP36, MATK, MCM3, PDE4A, TMEM50B, TXN, POPDC1, TMEM138, UTP4, MS4A3, GRWD1, ALAS1, UROD, POLR1B, GEMIN5, TIMP3, RAC3, GPATCH4, SERBP1, DNAJC1, ATP1A1, URB2, SSRP1, CDK19, EEF1E1, DIS3L, NAE1, ACACA, CNPY2, AHSA1, FNDC10, MT1H, URI1, MDN1, NUP155, C1QBP, DNAJB6, C9orf72, NEK9, TXNDC16, RNF122, UBE2G2, CLPP, SF3B6, PPP1R3E, LRRC59, FUS, RBM19, IRAK4, FARSB, WDR35, SAMHD1, H3C4, GABARAPL2, PTPN22, SELENOI, TMSB10, POLR1F, NOG, H4C15, CNDP2, USP46, H4C8, MTHFD1L, PLXNA3, FASN, TIMM50, MLC1, ADGRA3, ZFP36L2, MCEMP1, HYCC1, RCN1, NUDT5, ATF3, CAST, CLTCL1, PPP5C, IL31RA, H2BC5, ECPAS, TM6SF1, PSMA3, PRPF19, ZEB2, TBC1D4, TRMT5, LASP1, GPSM2, SQLE, BUD23, HSPA9, SLC7A11, TCF7L2, SORT1, UTP14A, LRP8, ZNF518A, EIF4G1, ADAT2, SLC2A5, KIDINS220, TMEM109, MRPS35, AIMP2, PSTPIP2, NXT2, UBQLN4, SULF2, SRGAP2, HMGA1, PRMT1, NOL8, H2BC11, ACSL5, CSF3R, PES1, PPT1, TRIM21, HRH2, HIF1AN, FOXO3, ANP32B, KARS1, XBP1, NOL10, LAPTM4B, FEN1, RRS1, ALDH18A1, IRS2, BCL2, USP28, NAA25, CDC45, CFD, DKC1, ELAPOR2, SKP2, MCL1, SEH1L, SLC7A6, CLEC4E, TBC1D30, ABCF2, FOSL2, MIX23, ELOVL6, MCCC2, KPNA3, ACAT2, ATP8B4, MCTS2, PPID, WDR5, SH3D19, PAK1IP1, MFSD1, TRUB2, HSP90B1, COCH, NOP2, JAK1, IFITM2, MFNG, DNPH1, H2AC6, EPCAM, NUP205, CTSH, RRP15, DDIT4, DHX33, CCT6A, SIRPB1, CDK4, TRAF3, NOP58, NDUFAF2, INSIG2, PFKFB4, SLC22A15, PPAT, BAZ2B, MEST, H2AC21, KIF20B, PTDSS1, MRPS34, CSE1L, TIMM23, CLK1, CAPRIN2, WDR77, KAT2B, RIOK1, KLHL24, HIVEP3, TCN1, TMEM97, GPR85, PLXDC2, AHR, AZU1, MCUB, CXCL8, CLEC2D, FARSA, NDRG1, DDX21, SUPV3L1, LCLAT1, MAP3K3, NDUFAB1, UBALD2, PODXL2, ACAD8, CCSER2, GNL3, EPHX1, NAA15, FBXL20, SLC7A1, OSBPL11, VARS1, SRM, BOP1, UTP18, KAT2A, EIF1AX, PDSS1, MSMO1, DCUN1D5, MRPL11, VAMP1, LRRC8B, GGCT, UBXN8, TTLL12, JUNB, ME1, AGMAT, EIF2S1, TYW3, PTTG1IP, CCNG1, SORD, CDKN1B, RNFT1, SLC5A6, ATP13A3, NFE2L3, CCT2, TANGO6, CD300A, CSTF3, TBC1D20, WDR18, RNF19B, LAS1L, DCPS, DAAM1, NSDHL, PSMD1, BCCIP, BRD9, MYBL1, APRT, BTG1, HOXA13, RABGGTB, VIT, ZMPSTE24, INPP4B, UTP11, HNRNPAB, RUVBL1, BCAS3, RRP36, ANGPT1, AIF1, PRPS2, BEX1, ZMAT1, LMTK2, SLC25A19, POLR1A, ABCE1, AADAT, BMAL2, GNL3L, WDR74, SIAE, WDR75, CD180, H2BC21, CMTM6, PMM2, RNASE2, PHLDA1, WSB1, P2RY2, SLC38A1, CDHR1, MILR1, SIRT1, NPC1, LCP1, PLAC8, CLSTN2, CENPE, DCAF13, H2AC11, DTWD2, TOX, PSME3, COMT, DNAJA3, TESC, TAGLN2, JUP, B3GALT6, TOMM40, CLEC4D, IRF8, BZW2, CTBS, SCPEP1, MCM2, SLC2A3, USP11, UBTF, COLGALT1, WASHC4, NIP7, CYP51A1, SORL1, TNFSF9, MRPL3, ADSS1, MANBA, MYBBP1A, P4HA1, IGSF10, TSEN2, KCNQ5, NFXL1, TARBP1, NCOA4, FDFT1, TRIB2, TARP, ARRDC3, PUS7, CST7, CCT3, PRDX5, DHCR24, RASA4B, MCM5, ACLY, MYO19, SRD5A1, FANCA, APAF1, DDX49, FRY, GOLGB1, OTULINL, NSMAF, TRIP13, SNRPD1, PRDX4, HEXIM1, PRDX1, DUSP6, MRPS25, PPIL1, EXOSC7, FLVCR1, BNIP3, RNASE1, GCSH, MKNK1, COQ2, QRSL1, ERAP2, THSD7A, CYB5A, CDC42EP3, POLR3G, MRPL21, PSEN1, PLOD2, MT2A, KDM3A, THUMPD2, ENOPH1, SERPINB9, NIFK, URB1, MCTP1, PCYOX1, SCFD2, GTF3C6, DLAT, TXNIP, UHRF1, RAB8A, RBBP8, ZNG1E, TEAD4, TMEM147, DHTKD1, LTV1, BTK, NFKBIZ, CCR1, IPO4, ZNF436, SOX4, PSAT1, DDX55, NDUFAF4, HIP1, ATIC, PPFIA2, SLC7A5, SDCBP, EBPL, MAK16, ATP5ME, CLEC11A, DNAJC11, FAM220A, HERPUD1, ETV5, TNFAIP3, H2AC8, RIOX2, RAB11FIP1, CCR2, ESF1, MCM10, FASTKD2, MAGED2, AKAP9, MYDGF, BNIP3L, TMEM33, NCF1, DNAJC2, CBX5, SNRPA1, FKBP4, DEPTOR, TASOR2, UNC13D, GTF3A
Column: 12967_2026_8842_MOESM2_ESM.xlsx-S1-Unnamed_1

Genes (916): MRPL30, PPARGC1B, DARS1, CHD2, IL31RA, IQGAP3, UTP4, TAGAP, CYP51A1, RPIA, ABCE1, MXI1, SAMSN1, CIAPIN1, ADSS2, H3C1, SASH1, S1PR3, INPP5D, MRPS34, DNAJC11, LDHA, LRP8, GTF3C6, CDC25C, ACTR1A, CLEC2D, NIT2, RAPGEF6, SNAI1, METTL2A, HYOU1, PHF21A, MYL6, IGSF10, IDS, MTHFD2, IPCEF1, GGPS1, NAA15, RWDD4, TMEM33, KNOP1, STIP1, PDZD8, CCL3, TOMM22, H2BC11, OGFRL1, TET2, RCC2, PPRC1, HMGA1, DPH5, NDUFS6, MPV17L2, PRPF19, PPME1, NOB1, FDFT1, SPG11, ATP2B4, KIF18A, SSR3, CLSPN, NUP42, PGAM4, ADAT2, CYTL1, LSG1, MTFMT, GCC2, EIF2AK4, NOP14, ITGA6, KAT2A, EGLN1, OXA1L, DDI2, TOMM34, HJURP, CD70, EFEMP2, DCTPP1, SLC15A2, MRPL42, HBP1, YPEL5, DDX60L, TP53INP1, GPSM2, LYAR, GOLGB1, CSF3R, CHUK, SPP1, HEATR1, KAT2B, ZNF654, PDK1, FBXO22, PTPRE, CXCR4, IRF8, SLC5A6, DCXR, CALU, CMSS1, HEATR3, DKC1, FAM162A, ANPEP, URB1, PSMD11, NCKAP1L, TCP1, NPHP3, MRPL20, TFAP4, CCNE1, MCL1, GTF3A, SERPINB9, HACD3, TNPO2, TMEM170B, CARD8, RIOX1, EIF1AX, SIGMAR1, PEBP1, SLC37A2, PHLDA1, TIMMDC1, NOLC1, ADSS1, PTTG1IP, ATIC, MDN1, MRPS10, TAF1D, PSME3, CS, RRS1, HMGB1, CDR2, ERO1A, CYCS, ZC3H15, INF2, EGR1, ST8SIA4, RIOK3, PGM1, C3orf62, H3C4, YARS1, HNRNPAB, NRN1, TM6SF1, MYC, PCNX1, ATP6V0A2, DDX10, HMGCR, SLC7A6, CR1, TRMT1L, POLR2K, TCF7L2, XYLT1, FCGR1A, H1-0, GPI, UBQLN4, GYS1, KDM3A, ZNF292, KCNQ5, MRPS9, ESYT1, GTPBP4, APAF1, ZNF160, DDX46, IL1B, CTBS, ADGRE2, NOC3L, TSR1, EXOSC2, PSMD2, FCGR2B, NTAN1, ERAP2, MAT2A, RIPK2, CENPI, PSAT1, PRMT3, SULF2, POLDIP2, SKIL, KDM5B, ZMYND8, BTG1, LARS1, NLRP3, ARID4A, KLF10, SCO1, CTNNAL1, SLC25A13, KARS1, INTS6L, LAIR1, FDPS, LARP4, SDAD1, BNIP3L, FCER1G, DDIT4, TBC1D30, POLR3E, H2BC21, KMT2E, BAIAP2, SLC35D4, NDUFAF2, PPP1R27, CRY1, TNFRSF10D, EDEM1, PUM3, TNFRSF1B, PLOD1, TRIM21, ZC3H6, NAA50, SDCCAG8, VLDLR, UCHL5, CDC20, WDR26, RNASEH1, DHRS3, SERBP1, URB2, RXRA, VARS1, PDE12, NFKBIZ, TSLIG3A, WDR75, CCL5, MYLIP, NAE1, TSEN15, POLR1E, NUP93, MFNG, TMEM154, APOO, PFAS, CNOT6L, ZFYVE1, FARSB, ALOX5AP, SLC2A5, FADS2, JUNB, PLXNA3, ADAT1, GK5, H3C15, CAD, DNAAF9, STARD4, MYADM, MYBBP1A, FAM43A, KPNA3, P4HA1, PLEKHO2, ELP1, PON2, TGFBR1, INSIG2, PML, JUN, NIPA2, AKIRIN2, TAF4B, GAS2L3, RLF, TSPAN17, GFM1, FH, TMEM70, AK4, MTERF3, FOXO3, BCAT1, DNAJC10, STRBP, TMEM38B, TUFM, DIMT1, NAXE, CCT3, PLD3, TFAM, SFMBT2, USP46, ME2, STC1, PRMT1, TTLL12, L3MBTL2, WDR77, SLC2A1, DIS3L, BUD23, SRSF1, COA7, CIART, GCLM, SENP3, BNIP3, CDCA7, IPO4, MAP3K1, WRN, TASOR2, XYLB, MARS2, PNO1, CCT2, HILPDA, ARRDC4, CCT5, LAS1L, E2F8, MKNK2, DDX56, PCMTD1, GOT2, MS4A14, KLHL28, HSPA4, ZMPSTE24, NOP16, H2AC21, CPSF2, TGFBR2, ALG3, RRP36, LRIF1, PRDX1, RRM2, USP11, MT1E, CDKN1B, PSMD14, HK2, PLAUR, MDM4, UBIAD1, FMNL1, ALDH6A1, SLC27A4, LASP1, PM20D2, STOML2, TRAF3IP3, MTHFD1L, CDC25A, FTSJ3, NEK6, MYO1G, BHLHE40, CTPS1, PSME2, FCGR2A, NOP2, PLIN3, MTOR, FZR1, GPATCH4, SDCBP, H2AC8, TIMP2, PANX1, ZNF789, PHF19, SLC25A33, ERCC2, DGKE, ENG, HEXIM1, CCNG2, MINDY2, DESI1, ATOSA, ATP6V0A1, NETO2, MBD5, PIGY, DHX29, CD300A, EIF5A, MCTS2, GCSH, FOXK2, NIP7, CHORDC1, ATM, SOS2, DLAT, PSMC4, BOP1, PSMD1, QSOX2, BCCIP, SECISBP2L, CCT6A, SIPA1L1, TSEN2, ATAD3A, ACACA, UTP14A, ANKH, PTGES2, IPMK, SQLE, PSME4, NOP56, TAP2, UTP15, SNAPC5, H3C10, IRS2, H2BC17, ELL2, TYROBP, NGRN, NAV3, NOL6, ZCCHC2, SRM, PIGA, LIMD1, TLR2, NFIL3, CCNY, KDM4B, STK39, EIF2B3, PREX1, MBTPS2, PGAM1, ENO2, RUNDC1, POLR1A, SLC25A32, UTP11, VPS13A, IDH3A, DPY19L2, EVI2A, TDRD7, TMEM147, NSMAF, IL10RB, KPNA4, RPS26, DPYSL2, PPP1R21, CYTIP, PYGB, ORAI3, AKAP10, PDSS1, TMX2, IDI1, FLNA, SLC12A6, RCN2, PLXNB2, ELANE, PPAT, TIMM50, SNTB1, PNPT1, PFKFB4, XPO4, DUSP6, PTPN11, EIF3M, ODC1, DCAF13, ZFP36, CCND1, AHNAK, LGR4, PFKP, GEMIN5, CLK1, CALCOCO1, HSPH1, WDR43, P2RY2, MRPL12, SORL1, TXNDC5, HNRNPA3, HMGCL, ZBTB41, SLIRP, TXNIP, NFXL1, ZNF516, CCNE2, SLAIN1, ATR, MRPL3, AMD1, ZC3HAV1L, PFKFB3, H4C8, LGALS1, RPL29, NLRP1, TRIB2, PLP2, TOR1B, SNRPA1, AFF1, TMF1, GLIPR1, QTRT2, PPFIA2, RAB8A, GBE1, PSMD7, CACNB4, LGALS8, ZSWIM6, TNIP1, DUS1L, CD55, MTMR4, ITGB2, ARID5B, ESCO1, ALDH18A1, DHX33, CCL2, SEC13, AHSA1, KIAA2013, NUDT3, PNN, ITM2B, MOB3A, ANXA1, NOM1, ACAT2, VCAN, PDCD2L, FN1, RNMT, HACD4, SLC6A8, SLC2A3, ALDOC, ICAM1, SHLD2, PTGER4, BRIX1, RABGGTB, CCT7, XPO5, FAM86B1, PWP1, FCGR2C, DYNC2I1, BZW2, INSIG1, TUBG1, PLEKHA2, SRGAP2, TFB2M, NEDD4L, WDR3, TRIP13, TADA3, UPRT, ARRDC3, AFG2A, TOMM40, ANXA7, HK1, RAB8B, PUS7, GNL3, SPTLC2, E2F7, STRAP, KDM7A, XPOT, RSRP1, MSTO1, RBM28, USP28, CKB, SFXN2, TMEM87B, PLOD2, NAF1, MS4A7, RGS2, PARP1, RAB27A, RIOX2, AHCY, MT1F, GPR137B, ISG20L2, RPF2, SNRPD1, POP1, TOMM5, PNRC1, PRKAR2A, UTP20, QRSL1, MTCH2, TNPO1, APBB1IP, NT5DC3, FBL, RGS16, TCN1, PAK1IP1, SLC39A6, ST3GAL1, RFX5, ILF2, HPSE, CHAC2, LRRC59, TUBGCP4, EEIG2, PSMA3, UTP18, RUNX3, H6PD, THRA, MILR1, E2F4, DDX21, ARL6IP1, RAB11FIP1, MMP14, GLUL, DCPH1, CLPTM1L, MSMO1, TULP3, OPTN, NARS1, MAPKAP1, SAP30, COG4, MCM10, PKM, STK17B, H2AC6, CA8, CYBB, EVI2B, DMTF1, NCF1, SRPRA, AIFM1, MED27, HSD17B7, QSOX1, SLC25A44, BLZF1, CD109, MTMR10, ERRFI1, TIMP3, CCDC66, CD46, CCM2, NUDC, RSBN1, CLNS1A, OSMR, CCT4, ZNF436, PTGS2, CCNJ, ATP6V0B, PJA2, POLR1B, MT2A, CAPN1, FOS, STAT2, METTL8, NAA25, PSMA5, ARHGAP30, HAL, NDRG1, KCNIP4, RRP15, POLI, ERG28, H3C12, MRTO4, PLXDC2, H4C15, ZNF217, HSP90AB1, CARM1, CDC42EP3, CCR1, COX5A, PAM, ELAC2, TENT5C, H2BC5, PGK1, PPA1, C1QBP, PFDN2, OGA, KLF6, VRK2, IARS1, EIF5B, ATP5F1D, ONECUT2, SLC25A5, TYW3, GFUS, CKAP2, PSMA4, YEATS2, SERPINB2, CCR2, GSPT1, GGCT, SRPK1, SORD, PSMG1, TLE3, MTHFD1, NOL11, POFUT4, LETM1, WDR12, ATP6V0D1, WSB1, LTV1, DENND4C, RSPH3, SLC25A37, FTH1, MPI, IER2, KLHL42, IFNGR2, RAB5IF, IDE, PIK3C3, TTL, TK1, NOP58, PA2G4, G6PC3, PPIL1, IPO7, TNFSF9, BLMH, EIF2S1, LY86, CDHR1, B3GALT6, NEDD9, NOL10, MIF4GD, HMGCS1, DNAJA1, ABCF2, PDCD11, CLUH, ERBIN, CEP83, TIMM13, MXD1, TMEM45A, CDCA7L, UBALD2, LGALS3, FOSL2, BIN2, RALGAPA2, TNFSF10, TIMM17A, PMM2, WDR35, AIMP2, ACAT1, PGAM5, DHCR7, DDB2, SREBF2, PPID, PRPS1, WASHC4, PDK3, POLR3G, SLC4A7, CFAP298, MAK16, TRAF7, FKBP4, SFXN4, EI24, NDUFAF4, IDH3B, GRWD1, KIFC1, CES1, DENND5A, CDK19, DCAF17, EIF3J, FEM1C, LSS, RTRAF, C5orf22, GLRX3, RNASET2, RRP1B, SAT1, CLPB, GPR183, TMEM181, SCFD2, PLAG1, GNA15, HIGD1A, IFT80, VIM, SNRPC, VEGFA, TRAF3, NARF, ANKRD52, CA2, DHX35, SLC7A2, RCC1, SRFBP1, H2AC12, S100A10, NFE2L3, DOCK8, RNASE6, H4C13, RUVBL1, BTG2, TIMM23, PRKCD, DENND11, NAB2, MCCC2, ALDH1L2, SLC25A15, SLC43A3, SEC61A2, SC5D, RIOK1, LDLR, ANAPC7, TRIM14, NCR3LG1, POLR3K, OGFOD1, PLIN2, SNAPC1, AKNA, TRAP1, CXCL8, CSE1L, TRIM38, CD86, FKBP5, PHB1, NLN, PLCXD1, UFSP2, RNF122, KIF20A, ZYX, SMIM24, TNFAIP3, TENT5A, NABP1
Column: 12967_2026_8842_MOESM2_ESM.xlsx-S3-Unnamed_1

Genes (827): DMTF1, SLC2A3, PMM2, NDUFB7, SOS2, NBPF1, SRGN, HK2, PDE4A, SNRPD2, CLEC4D, TRAF3, TOMM40, ABCC4, PSTPIP2, JUP, NHSL1, CCT5, KLF2, SRGAP2B, YPEL5, DHODH, XPO4, TASOR2, HNRNPAB, NOP2, SHTN1, NUP85, FUS, NCR3LG1, PON2, ADSS1, GNG7, WDR43, DPYD, XPOT, RASA4B, RPIA, DKC1, NT5DC1, UBXN7, CCDC50, RYBP, MTHFD1, ELP4, UBE2G2, PSMB5, SNRPD1, POLR2A, CAMK2D, SMIM30, DUS2, CASTOR2, DDX10, EBP, GPSM2, TIPIN, STK38, GAB1, ACAT2, GTPBP4, SPTAN1, RRP1, SDCBP, BMP2, OSTF1, VSIG4, RRP1B, NOL6, SET, DDX21, MRPL3, TNFSF14, WASHC4, LMNB2, ZC3H6, FTH1, ZNF438, NIP7, IRX3, PLD6, PPFIBP1, CDKN1B, UNCX, PODXL2, NDUFAF8, UBXN8, FIG4, RNF157, KARS1, MRPS34, INPP5D, LARS1, ANKRD13D, UMPS, IL31RA, ITGB2, ALDH1L2, EXOC8, SERPINB8, LPXN, FRY, GCSH, MRPL12, STK38L, TOMM22, CAD, LSM7, NOG, MYBL1, FCER1G, EI24, TAF4B, TXLNG, COA7, POLR3D, H2BC21, SRPRB, EIF5B, SERPINB2, GART, DLGAP5, PES1, MYO9B, POLR1E, MIMS2, PREX1, PRSS57, CNPY2, SRM, MAP3K8, H2AC6, KAT2A, EIF5A, APPBP2, ELOVL6, SNRNP40, FARSB, RBM28, GAR1, FTL, CYP51A1, MKNK2, HDDC2, WDR75, ZFP36, PRKAR1A, CCNG2, EXOSC4, GNL3, S100A10, CKAP2L, ATIC, ABI1, SLC27A2, MLC1, TRIAP1, NDUFS5, WDR74, ATP5MC3, MCM2, TOMM5, IQGAP2, ENOPH1, H1-10, ADAT2, SRGAP2, ADAMTS1, PHKA1, ATP5MK, UROD, PSAT1, CCND1, ITM2B, SRSF1, NSUN2, RSPH3, UNG, TXNDC5, PRTN3, NOL10, ARL2, WDR5, RPL9, CPNE3, RAPGEF2, GCN1, CMSS1, PLCXD1, METTL13, PRKDC, ARF6, BEX1, AIMP2, TNPO2, GRWD1, UTP4, PNP, TRIM65, RPTOR, HEATR1, HOMER3, OSBPL11, GPR85, CARNMT1, CAST, MFNG, METTL8, CCDC167, DHX33, MCEMP1, CNST, HSP90B1, SLU7, SORT1, ARRDC3, CYB5R4, MGST1, CDC25A, URB2, CYP20A1, PDCD5, SMIM14, KNOP1, GFUS, ATP5MJ, CCNB2, PPFIA2, NAV3, MTHFD1L, WDR77, UTP18, JAK1, ANGPT1, RPS13, ELAPOR2, EIF4G1, TRIP13, ADGRA3, HMGCS1, MDN1, PNRC2, NOB1, PSME2, ATP10D, STXBP1, KCNK5, BZW2, ATAD3A, SLC7A1, HAL, RHOB, FAM149B1, CEP55, SIRT1, IFITM3, TCN1, DHX35, GTF3C6, RAC3, NDUFB10, MPHOSPH6, ACADSB, YRDC, STC1, NDC1, HERPUD2, SLC7A5, SERPINB9, PGAM5, RPS17, XRCC1, SFXN4, YBX3, CCT3, IARS1, FCGR1A, MYO19, ABCE1, CTPS1, KDM7A, NDUFAB1, NLRP3, SLIRP, MMAB, CCNDBP1, PDIA5, WDR47, PM20D2, TPMT, ZMYND19, USP53, WDTC1, PRPF19, CLSTN2, SLC43A3, XPO6, VMP1, ABCF2, NEK2, BID, ERH, BTK, AARS1, TTC27, PRPS1, UHRF1, CENPV, ACSL5, IRS2, ARMC6, CUEDC2, ACAT1, CD180, HSPA1A, RAB8A, DDX18, CSRNP2, YWHAZ, CLPP, NSMAF, FAM171A1, LYAR, ATP5MC1, DNAJC1, CLEC5A, NOM1, PPA1, SNAPC1, NBPF9, OGFRL1, LDLR, GOT2, PAG1, BCAT1, SKP2, BCR, DNAJA3, TFRC, BNIP3, FJX1, PUS7, PSAP, LST1, POLR1A, WDR18, THSD7A, BNIP3L, ATP6V1D, CHTF8, DCAF13, AADAT, MAP3K3, NCF1, SECISBP2L, WDFY4, RIOX2, MPC2, CNEP1R1, CCNG1, NARS1, TSLIG3A, LGALS12, PAPSS1, TBC1D30, STK3, CKB, SERF2, ITGA1, SYAP1, EXOSC7, RNASE2, DEPTOR, NUFIP1, PHF21A, NPR3, CXCL8, RB1, PTPN12, TXNIP, EXOSC2, NAIP, BAIAP2, ALAS1, FKBP4, IPO4, NFAT5, ANKRD13A, TINF2, DDX24, KLHL24, CRLF3, NFKBIZ, LAS1L, IGSF10, CD33, SS18, CCL2, RBM19, XPO5, ZC3HAV1L, FYCO1, NOL8, UQCR10, SLC25A19, NDUFAF2, DAZAP1, NT5DC2, SLC9B2, PRICKLE1, TIMM13, HSPA5, DDX39A, DNAJA1, ALG8, MED16, WDR12, DLAT, RET, RANBP9, KDM3A, RUVBL1, EEF1E1, KCTD18, TRMT5, MRPL15, ENG, TOB1, ADGRL1, RTN3, TCAF1, TIMM44, GADD45GIP1, QTRT2, LRRC59, ZNF37A, NBPF15, TUBB4B, CILK1, CLEC4E, MPHOSPH10, TRAFD1, SAP30, RSL1D1, CCDC124, PPIL1, PRMT1, HUS1, RRP15, RNF19B, CNDP2, DDX49, CPPED1, SLC35A5, E2F2, TMEM147, WIPI1, WDR35, ARID5B, MYBBP1A, TXN, TESC, MRPL11, PAK1IP1, PSEN1, NRARP, STK4, TOM1, AHSA1, DNAJC2, UTP14A, THUMPD2, PRLR, H1-3, POP1, PNO1, ADD3, PSMD1, MS4A3, RRP9, ESF1, LCP1, SCARB1, ABCA5, NLN, STOML2, DHRS9, MILR1, SUPV3L1, MYC, DCP2, CDK19, CDK4, PHB1, FARSA, NOP16, SLC6A8, EDEM1, NRGN, ALYREF, USP36, FBXL5, WT1, TOX, PNPLA8, EZH1, HSPA14, SF3B3, RNFT1, PSMC3, MYDGF, PTGES2, OGA, HEXIM1, LETM1, PSMA3, FBL, MICOS10, APRT, EXOSC5, CD300A, PYCR2, COLGALT1, PGD, NT5DC3, CFD, HSPA4, MERTK, SORL1, SLC3A2, PUM3, TARBP1, UBL5, POLA1, TFB2M, SLC5A6, HMGCL, MSTO1, ZDHHC20, HOXA10, FANCA, KLHL28, PFAS, HBP1, NUDC, RAB27A, NOL11, MATK, ATP5MC2, ACLY, TBC1D4, RRP12, PRDX4, SLC7A6, RIOK1, ARL6IP1, IRAK1, KDM6B, MLKL, TIMM50, ALKBH2, STK17B, GADD45B, PAIP2B, POLR3G, NDUFS6, SLC12A6, WDR3, PJA2, ALDH18A1, FAM86B1, DCTPP1, PRDX1, CCR2, XYLB, LRP8, MIX23, PRMT3, NDRG1, RAB11FIP1, THRA, SRSF7, UTP20, YARS1, NOC3L, NAA25, H4C15, LGALS1, ZSWIM6, SMPDL3B, POLR1B, OPTN, HSPH1, PAICS, TRPM2, CD93, CCDC18, STOM, ZFAND5, ALG3, FASN, ADNP2, MRPS25, CUL4B, GPATCH4, NOP14, HYCC1, PTPN22, PRKAR2B, LAPTM4B, USP28, EIF3M, MT2A, CDC25C, NXT2, IFI16, SIGMAR1, P2RY2, TSEN2, STX7, CBX5, CFAP298, MTMR12, FAU, STAM2, NCS1, NSDHL, H1-0, AGTPBP1, CCDC137, SMIM24, RIOK3, FAM135B, CUTA, ETHE1, PPRC1, CCR1, KLF6, SLC25A15, EPCAM, TIPE1, CYB5A, PITPNC1, FOS, CXCL1, RECQL, SAT1, ARIH1, CALCOCO1, NEK9, IQGAP1, DUS3L, RGS2, LGALS9, SERINC1, PLOD2, MCUB, DDX55, OGFOD1, MRPS7, DHX37, STK17A, INTS7, TRAP1, PSMD13, HEATR3, GAS2L3, ATP5ME, SNRPB, TSR1, SQLE, PTPRJ, HIVEP3, URB1, NOLC1, ETV5, FAM43A, PA2G4, FEN1, MCTS2, CYC1, TNFAIP3, PNPT1, YPEL2, CLEC11A, SGTB, GNL3L, LTV1, MAK16, ACACA, LARP4, ODC1, CLK1, BCCIP, IFITM1, DNPH1, RNASE6, ERAP2, PDCD11, MSMO1, FTSJ3, SLC43A1, HDAC5, SCFD2, SLC35B4, SDAD1, RUVBL2, HSPA9, AFF1, TMSB10, FAM220A, NAA15, NPM3, ANXA2, DTYMK, BIN2, KRCC1, DNAJC25, PPIF, NUP210, PHYH, RPF2, TRMT1, GSPT1, DDIT4, TFAP4, PRMT5, NUP93, C1QBP, SH3D19, MYO1G, PDCD2L, ELL2, HOXA13, RRS1, RAB11A, NCF4, TP53INP1, TEAD4, WDR26, ANXA5, PPARGC1B, AGMAT, PHF5A, GLO1, PLA2G4A, TESK2, UTP15, BUD23, HSPA1B, TRAPPC6B, NLE1, BRIX1, ZFAND6, NOP56, DNAJC12, PSMB6, NDUFAF4, PLEK, DNAJC11, COCH, MCM10, PNMA1, CCM2, INSIG2, ZFYVE1, PTGS2, CPNE8, DESI1, DAAM1, SLC2A5, JADE2, FOXO3, BOP1, TNF, MRTO4, GEMIN5, TAGLN2, BTG2, PRDX5, GABARAPL2, LGALS9C, NIFK, VIT, LGALS3, PHLDA1, RPL21, NOP58, ATOSA, SNRPC, RPL7, MAT2A, RRP7A, IRAK4, UCK2, STAT3, DRAM1, MCM3, WWP1, PLCB2, JUNB, EGR1, TIMP3, UBALD2, MYOF, CLUH, SRFBP1, SLC25A13, NUP155, TMEM109, NCOA3, SOX4, ZER1, XBP1, POGLUT1, VARS1, MCM6, TULP3, SORD, RNASE1, BCL2, SPPL2A, PDSS1, IRF8, NFXL1, ACTG1, GTF3A
Column: 12967_2026_8842_MOESM2_ESM.xlsx-S4-Unnamed_1

Genes (20): CEBPA, JAK2, WT1, KIT, SF3B1, FLT3, IDH2, U2AF1, CREBBP, TET2, RUNX1, GATA2, DNMT3A, ASXL1, CBL, EZH2, NPM1, SRSF2, PTPN11, NRAS
Column: 12967_2026_8842_MOESM2_ESM.xlsx-S6-Unnamed_2

Genes (113): NT5E, IFRD1, DNAJC11, C9orf72, TP53INP1, EFHC1, BOLA3, TRIM36, WARS1, PHGDH, YPEL5, SORL1, NIP7, TMEM109, EVI2A, CLN6, ANXA2, FBXO30, HTATIP2, WDR12, PHB1, RDH10, MXRA7, GTF3A, PDSS1, GAL, RRP1, BAZ2B, SLC35D2, HDAC5, SLC2A5, GABARAPL1, LMO4, SWAP70, SLC7A5, ZMAT1, SPR, DPP7, IRS2, MSMO1, LRRC59, ID2, GCLC, RUVBL2, HEBP1, PRDX1, GRWD1, EPHX1, CD38, PLAUR, CHCHD4, NQO1, FDFT1, DNAAF5, SQSTM1, RNF130, STEAP3, DNPH1, EIF4EBP1, CD180, BIN2, TRAPPC2L, TNFRSF1B, TKT, POLR3G, DCTPP1, AHR, PSTPIP2, SLC25A19, ID1, TCP11L2, SLC48A1, CREG1, SESN3, SRGN, BCL6, SCARB1, ACSF2, NCOA1, MANF, CCL5, PRDX4, ABCA7, UBASH3B, IDS, MGST1, RANBP1, MCM2, HACD4, NOLC1, ALYREF, NHSL1, WASHC4, KNOP1, CIDEB, YARS1, PGAM1, MRPS17, DHCR7, FTL, DOCK4, NINJ2, TM7SF2, SQLE, PSAT1, LMNA, LGALS12, TOMM40, FTH1, CPNE7, PDIA6, HSPA5, CCNG2
Column: 12967_2026_8842_MOESM2_ESM.xlsx-S7-Unnamed_1

Genes (823): ZNF846, CLPP, UTP15, PRPS2, KIDINS220, SPPL2A, FKBP4, PES1, ELF1, CYTH2, TSGA10, RNPC3, NCOA1, TM7SF2, MBD5, NUP155, GRPEL1, SH3GLB1, GPR21, PHB1, GCSH, SERTAD2, HGSNAT, DCUN1D5, ETV5, BOP1, IFRD1, PUS7, NQO1, IFITM1, CLUH, CD320, ERMAP, DAB2, ID2, BZW2, DDX56, DUS2, DAAM1, GKAP1, BOLA2B, CCDC126, PUM3, APLF, SCYL2, DNPH1, FAM86B1, CGAS, ZFYVE1, BRIX1, MRPS17, ALKBH2, SESN1, RSPH3, STK38L, ITPR2, CCL5, RNF24, PRMT1, PEBP1, KANSL1L, ANKRD50, TRAF3, MAP3K3, TRIM59, WDTC1, ZSWIM6, ZSCAN9, NUP35, TYW3, MDN1, PDIA6, PIAS3, AP1G2, FASN, UNC119, WDR3, H3C1, SAMSN1, ABHD14A, CREG1, SQSTM1, STK3, CTDSP2, SPR, SPAG9, DHCR7, TOE1, GAL, NIP7, FTL, ZNF425, SNRPE, PTPRF, NPHP3, SLC29A1, ATXN3, DCTPP1, RALGPS1, SLC48A1, DPYD, ACVR2A, DCAF5, MCM6, RRP15, AHR, HEATR5B, HEATR5A, RUNX2, HACD4, CIDEB, ACAT1, MRPL18, DPP7, MRPL24, FOXN3, SEMA6C, RUMY3, MRPL20, CCNE1, PGAM5, SRGN, BBS10, ABCE1, COMMD6, CD93, XRCC2, ALOX5AP, MRPL4, AK2, POGLUT3, RANBP1, AFG1L, TP53INP1, SRPRB, IDS, NFAT5, DDX21, SH3GLB2, ALG3, DENND11, PWP2, HMGCR, MRPL17, LSMEM1, ITPRIPL1, RUMY4, YPEL1, FDPS, WDR26, DESI1, GTF3C6, SDHB, SECISBP2L, TESC, CEP104, TMEM138, TIMM13, TKT, SAT1, CAMK1D, NOP58, STAM2, SLC7A1, TLR6, EMG1, SQLE, CSRNP2, SDCBP, NOP16, POLR3D, SORT1, NOP56, NMT2, DKC1, TIMM8A, NEO1, ISOC2, HSPA5, STIM2, NUP210, MAK16, TXNIP, CAD, STOML2, VPS8, SSBP1, IFRD2, IFT80, TIMCC, HGF, TIMM21, NCR3LG1, CD53, CHCHD4, YIPF3, DOP1B, TTC27, PAICS, NDC1, PDCD11, FXN, DOP1A, EZH1, CCDC92, C18orf32, ANAPC1, TP53I3, NBPF1, RUMY1, JAK1, RALGAPA1, HSP90B1, HTATIP2, ARIH1, MAP4K1, PRPF19, UTP18, ZNRD2, BMF, WASHC4, KIAA1958, TBC1D3L, PIK3CA, FKBP14, SERINC1, ICA1, NHSL1, BCLAF3, KLHL23, PLXNA3, ITGA4, VARS1, BAZ2B, CDC6, BTBD8, TRIM14, CD38, UBE2M, UCHL5, RASA4, VDAC1, SNRPF, DDIAS, POLD3, TRIM36, POLR1A, LPIN1, WIPI1, NLE1, MFAP2, NUDC, MRPL23, ODC1, KDM7A, NINJ2, PKD2, SIGMAR1, HERPUD2, CHID1, STARD5, MCM7, PTPN22, SEC24D, CDK4, HECTD4, NCOA3, TMEM109, DCPS, UTP4, CDK14, RCC2, IMP4, PCNX2, ABCA7, STARD13, TSLIG3A, GOLGB1, DHX33, WDR5, RNF19B, RNF130, NDUFAF4, TOMM40, FAM120AOS, MYO9A, CTDSPL, SLC16A9, MLKL, XBP1, NME1, SERPINA1, SAMD8, SORD, EBNA1BP2, SOX4, TRMT5, PLEKHM3, OCLN, HSPA9, SYNGAP1, FKBP11, MSS51, EIF4EBP1, TGFBR2, ISG20L2, NBPF20, SENP3, DENND5A, AGTPBP1, INSIG1, BLM, RHOBTB2, ZSCAN16, BID, GLO1, GOLGA1, TIMM17A, MYC, TBCK, ZNF211, MFSD11, DDX41, CCT3, CPNE3, CPLANE1, TOMM5, MAGED1, WBP1, PSMG1, MRPS23, BCL6, NDUFB10, TESK2, ALYREF, CPNE7, EFHC1, FARS2, TMEM126A, DTL, C9orf72, ALDH1B1, AFF4, QTRT2, NABP1, HEBP1, ERAP2, SRR, ATOSA, PNO1, POLR3H, MANF, LAS1L, DNMBP, CPEB2, PPIL1, HDGF, GEMIN4, TRMT1, CHCHD10, CWF19L1, IPO11, DNASE1, FNBP1L, HIPK2, MBNL2, ENTREP3, POLR1C, MIX23, MMAB, PNRC1, WDR74, METTL26, PDIA4, ADRB2, GTF3A, TAF4B, ZFYVE16, STEAP3, SLC35E2B, RCHY1, GPS2, ACY1, MARF1, PGAP1, PPRC1, TIMM10, RRS1, MRTO4, PAK1IP1, KNOP1, TANGO6, G6PD, PLAUR, RIOK1, SFXN4, DHRS9, SSRP1, CDIN1, BCCIP, PRTN3, SARAF, FTH1, ITPA, AIMP2, NQO2, PMM2, STXBP1, FBXO30, FBL, ATIC, TIMM50, PRSS57, BATF, SLC35D2, FADS2, UTP20, NT5DC1, SLC7A2, EXOSC5, WDR19, AARS1, NPR3, UNG, RTN2, PIWIL4, WDR46, ALDH1L2, YPEL2, GOLGA8K, UTP14A, CTSB, SWAP70, CGGBP1, SLIRP, PNPT1, MSMO1, RNF207, PSAT1, TESK1, RAB23, EI24, IL18, SRM, ZFAND3, ADSS2, FYB1, MYO6, MLC1, ATP5MC1, MXRA7, XPOT, POP7, TNFRSF1B, LRRC59, LGALS12, STK10, RAB44, NOC3L, ELL2, NOLC1, WDR43, NT5E, LMNA, MRPL36, CLN6, TGM5, PSTPIP2, MAD2L1, MCM10, DYNLT5, PLTP, WDR36, RRP1, USP11, UBE2T, DNAJC28, PRPF4, MYBBP1A, KAT2B, YARS1, PDP1, UCK2, ALDH18A1, MCM2, PNP, WDR12, ARRDC1, PA2G4, RFC2, BBS2, CLPTM1L, EPB41L5, CASTOR2, KDM1B, ATP10D, TBC1D3H, LIG4, CTSG, SSBP2, KATNIP, SLC35F2, DNAJC2, TEC, SF3B6, TXNDC5, SLC19A1, TMEM97, CALCOCO1, OCRL, LIN9, RANBP9, PREX1, OSBPL11, RALGAPA2, ACAT2, ELP5, CYC1, MERTK, SNRPB, PITPNC1, DNAJC1, TMC8, DOCK4, URB1, NPM3, FARSB, WDR4, STK17A, PHGDH, LPXN, SRD5A3, MANBA, EFEMP2, MFNG, DARS2, SOS2, TPP1, PCMTD2, VAMP1, SLC27A2, CTNNA1, TUT7, CCNG2, B4GALT2, SLC25A19, NME4, SCARB1, WDR18, LMO4, FERMT1, RPF2, RDH10, DENND4C, BMPR2, PSMG4, FASTKD4, WDHD1, IFITM3, NSDHL, SIAE, SORL1, PRDX1, PCMTD1, CYTH1, WARS1, TNPO2, RASA3, MGST1, BRD8, CHMP1B, TOM1, HEXIM1, PRICKLE1, PNPLA8, ATG2B, PLCB2, BOLA3, CCDC186, AP1S3, RAD54L, DFFB, IPO5, BCAT1, MNS1, IDI1, TFB2M, GPATCH4, DNM3, CORO1B, USP53, SLC12A6, TRIAP1, GRWD1, ENTPD4, B4GALT5, QRSL1, LRRC37B, MIS18A, POLD2, NOP14, TRAP1, PRDX4, RFC3, PRMT5, LDLR, INPP5D, MTX1, DNAAF5, GAR1, FNBP1, FABP5, MTHFD1L, CRYL1, DLAT, RUVBL2, AFDN, SNU13, ZYG11B, RBM28, TEAD4, FDFT1, PIGW, SLC9A9, COLGALT1, BDH1, BIN2, CFD, PRDM10, SNRPA1, TULP3, FUCA1, KAT2A, F11R, GCLC, OXCT1, GIPC3, DCLRE1B, HEATR1, OTUD7B, SLC7A5, XPO4, CTSK, C8orf33, ABCC10, PFAS, SELPLG, UTP25, FADS1, TSN, MCCC2, RAD51B, PGAM1, DNAH1, DUSP3, HSPA14, PDIA5, POLR3G, TRAPPC2L, AK4, TCP11L2, COA6, PJVK, NTSR1, ITGAV, ATF7, MPZL1, FAM89B, ACSF2, NKRF, MLLT3, SURF6, GPR84, STX3, NOL11, TSPAN31, SCD, ZER1, PPP1R14B, ASIC1, ANO10, DHODH, ZFP36, ADAT2, SLC38A5, SLC17A9, TMED3, FAM149B1, CYP51A1, FCGR1A, TMOD2, IRS2, CEP68, CD180, SIRPB1, EPHX1, FKBP9, SERPINB9, LSM7, GDI1, PHTF1, DDX18, UBASH3B, LTV1, HDAC5, RCBTB2, POLR1B, IARS1, EVI2A, PPIC, EXOSC7, KLHDC2, NOL10, DEAF1, MIF, PRELID1, SCFD2, CCSER2, NR2C2AP, ZMAT1, GAB1, BLOC1S5, GNL3, PEMT, ID1, PRPS1, CARD19, TNFSF13B, LYAR, AIF1, POGLUT1, RUFY2, ANKRD26, AAMDC, AGMAT, SLC2A5, EEF1E1, KCTD21, LRRC28, RSRP1, BUD23, UROD, FEN1, LENG8, POLE3, CERS1, RIT1, ANXA2, CAST, ACYP2, TRIM23, SNRPD3, C1QBP, METAP1D, PDSS1, CDO1, MRPS7, RNASEH1, RUVBL1, TRUB2, HYOU1, GABARAPL1, OTUD1, YPEL5, NAA15, PINK1, POLA1, ATP6V1D, MRPL3, ZBTB20, DNAJC11, MRPL11, ANP32E, FAM234A, UHRF1, ERRFI1, PLEKHM1, SUPV3L1, AHSA1, ALKBH8, ADISSP, OGA, ACSL5, TXNDC15, CHP1, WDR47, PRXL2C, IGSF10, RPL7L1, CTPS1, AKAP9, NMRK1, LARS1, EEF2KMT, CDC25A, RAB33A, MCM4, KLF6, KCNK5, PDCD2L, FCHO2, NIT1, USP9X, DNAJA3, CDC45, NOL6, CAPRIN2, IFITM2, PSMB8, GART, SFXN1, SNRPC, RAF1, SPTAN1, SLC39A14, LRP10, SESN3, HBP1, TRIP13, EXOSC2, COA7, TMT1A, MTHFD1
Column: 12967_2026_8842_MOESM2_ESM.xlsx-S8-Unnamed_1

Paper: PMC13783679
